Paper: PMC9113601
Source: Rummagene, which extracts columns of genes from supplementary tables. Genes are given as human symbols even where the study used another organism, and not in the table's order.

Column: ppat.1010471.s010.xlsx-raw_data-S3_Table_Raw_and_normalized_MMP_TIMP_Nanostring_data_of_control_and_COVID-19_patients; ppat.1010471.s010.xlsx-normalized_per_sample-S3_Table_Raw_and_normalized_MMP_TIMP_Nanostring_data_of_control_and_COVID-19_patients
Caption: and tissue inhibitors of MMPs (TIMPs) -1 and -2 (Figs 7C and S7, and **S3 Table**)  Raw and normalized MMP/TIMP Nanostring data of control and COVID-19 patients.(XLSX)  Click here for additional data file
Genes (10): IL6, MMP1, MMP14, MMP17, MMP24, MMP3, MMP9, TIMP1, TIMP2, TIMP4
